Paper: PMC10813333
Source: Rummagene, which extracts columns of genes from supplementary tables. Genes are given as human symbols even where the study used another organism, and not in the table's order.

Column: biology-13-00015.nxml-Table_1-Gene
Genes (24): ADHFE1, ALX4, APC, BMP3, CALCA, COL4A1, COL4A2, GRIA4, IGFBP2, ITGA4, KRAS, NDRG4, PGR, PPP2R5C, SDC2, SFRP2, SFRP5, SHOX2, TFPI2, TLX2, TP53, VIM, VIPR2, WIF1

Column: biology-13-00015.nxml-Table_4-Potential_Biomarker
Genes (18): ANXA6, AZU1, BSG, C3, C5, CDA, FN1, GPA33, HBA1, HBB, HP, HPX, LAMP1, LRG1, LTF, MPO, RBP4, SYNE2
